Paper: PMC8131614
Gene lists read by software from the paper's tables and supplementary files (Rummagene). Names were converted to human gene symbols, whatever the organism studied; row order is not kept.

Column: 41398_2021_1417_MOESM1_ESM.docx-0-Gene_protein
Caption: consortium, including current clinically relevant PGx variants, which include DGIs of both psychotropics and non-psychotropics20,2**1**  Supplement material
Genes (12): CYP2B6 CYP2C19 CYP2C9 CYP2D6 CYP3A5 DPYD F5 HLA-B SLCO1B1 TPMT UGT1A1 VKORC1

Column: 41398_2021_1417_MOESM1_ESM.docx-1-Gene; 41398_2021_1417_MOESM1_ESM.docx-2-Gene
Caption: consortium, including current clinically relevant PGx variants, which include DGIs of both psychotropics and non-psychotropics20,2**1**  Supplement material
Genes (10): CYP2B6 CYP2C19 CYP2C9 CYP2D6 CYP3A5 DPYD F5 TPMT UGT1A1 VKORC1
